Paper: PMC9513841
Gene lists read by software from the paper's tables and supplementary files (Rummagene). Names were converted to human gene symbols, whatever the organism studied; row order is not kept.

Column: zcac027_supplemental_file.docx-0-Gene
Caption: All primer sequences used to generate the CK1α 5′-UTR truncation mutants are listed in **Supplementary Table S10**  Click here for additional data file
Genes (5): CSNK1G3, CSNK1G2, CSNK1G1, CSNK1E, CSNK1D

Column: zcac027_supplemental_file.docx-2-Gene
Caption: All primer sequences used to generate the CK1α 5′-UTR truncation mutants are listed in **Supplementary Table S10**  Click here for additional data file
Genes (6): CSNK1A1, CSNK1G3, CSNK1G1, CSNK1E, CSNK1D, CSNK1G2
